Source: Rummagene, which extracts columns of genes from supplementary tables. Genes are given as human symbols even where the study used another organism, and not in the table's order.

Genes (10): CCL1, CCL3, CCL4, CCL5, CCR5, CX3CL1, GAPDH, ICAM1, SELE, SELP
Column: ijms-25-08898.nxml-Table_2-Target_Gene

Paper: PMC11354986
